Paper: PMC9520991
Gene lists read by software from the paper's tables and supplementary files (Rummagene). Names were converted to human gene symbols, whatever the organism studied; row order is not kept.

Column: fendo-13-970843.nxml--Gene_name
Caption: As described in **Table 1**  Differentially expressed proteins with significantly ubiquitination alterations in LSCC tissues compared to controlsMYH9APOA1KRT18MYO6HSPA1BCYBBSNAP23PRKAR1AEZRHBDHBA2FADS2CA1ALDOCALDOAANXA1GAPDHHSPB1GNASPTMAATP5BS100A9IGF1RVIMDESUCHL1IDECD44CBR1LMNB1CADSHC1YWHABMAP2K3GCLMRPS16GNG5TPM4EEF1A1EFNB1MYO1EDRIP4NADSYN1HNRPK
Genes (44): ALDOA ALDOC ANXA1 APOA1 ATP5F1B CA1 CAD CBR1 CD44 CYBB DES EEF1A1 EFNB1 EZR FADS2 GAPDH GCLM GNAS GNG5 HBA2 HBD HNRNPK HSPA1B HSPB1 IDE IGF1R KRT18 LMNB1 MAP2K3 MYH9 MYO1E MYO6 NADSYN1 PDCD6IP PRKAR1A PTMA RPS16 S100A9 SHC1 SNAP23 TPM4 UCHL1 VIM YWHAB
